Gene lists read by software from the paper's tables and supplementary files (Rummagene). Names were converted to human gene symbols, whatever the organism studied; row order is not kept.

Genes (14): ABL1, AKT1, ATM, CTNNB1, HNF1A, HRAS, KIT, KRAS, MLH1, NOTCH1, PIK3CA, RB1, TP53, VHL
Column: 12967_2017_Article_1125.nxml--Gene
Caption: when present in a relatively major clone, the allele frequency cutoffs were redefined at **1**  Identified exonic mutations in non-EGFR genesHNF1ATP53MLH1KITABL1KRASCTNNB1NOTCH1HRASAKT1ATMVHLRB1PIK3CA

Paper: PMC5282851
